Paper: PMC6529576
Source: Rummagene, which extracts columns of genes from supplementary tables. Genes are given as human symbols even where the study used another organism, and not in the table's order.

Column: Table_2.XLSX-Sheet1-GENE
Caption: prioritized 138 genes based on nominal significance (lowest nominal p = 2.0 × 10−6; **Supplementary Table S2**)  Ranking of prioritized genes sorted by significance level  Click here for additional data file
Genes (137): PHF8, HERC1, EPB41L1, ABCC8, RASAL1, ERN1, GPR155, IFT122, SARM1, TTC39C, ADAMTS1, NBEAL2, CMTM7, MTA1, DICER1, GTPBP8, KRTAP10-2, POLR2B, UNC80, ITSN2, EIF4A3, MAP2K7, ILDR2, ARHGAP4, SUPT16H, CYP4B1, WDHD1, EIF3A, RPRD2, ATF6B, TBX6, RGS3, CTCF, SVEP1, PSMB3, PLXNB3, C2CD2, FBXW4, UBR4, POLE2, AKAP4, RAI1, KRT9, ATP6V1E2, KCTD9, BRSK2, ZNF776, TTBK2, LMBRD1, NAV2, ADAMTS20, NHS, DOCK3, NCAM1, ZNF850, EIF2AK4, MTO1, CAND1, SIN3A, MUC5B, PLEKHD1, IFT52, SAGE1, CACNA2D2, CPAP, SPTB, MTRF1L, DSPP, NUP88, SACS, ZNF625, MUC12, ALLC, CENPI, IGSF1, ITPKB, BOK, CECR2, COL22A1, EHBP1, INPP5D, WDR7, SEC24C, CARNS1, MAN1B1, CNKSR2, SIPA1L2, TTLL4, IVD, TUBGCP2, CAD, LARP7, CERKL, ALG13, BSN, PLEKHG2, TTC7A, GDPD4, UGGT2, TSPAN5, BLTP1, SLC6A9, FOXO1, PTPRF, MUC16, DENND1C, KRT7, ISY1-RAB43, MAP3K15, SDC1, DNAH2, TEX15, KRTAP10-5, MSI1, FBN2, PHYHD1, ILF2, MCTP1, GORAB, TRIM6-TRIM34, ZNF138, KDSR, WNK3, CD2AP, IFT46, SHROOM4, TOP2A, ARMH4, MGAT5B, INPP5K, COL18A1, ZNF529, SHISA4, CROCC, PDE2A, AKR7A3, E4F1
